Paper: PMC6433468
Source: Rummagene, which extracts columns of genes from supplementary tables. Genes are given as human symbols even where the study used another organism, and not in the table's order.

Column: CNCR-125-1185-s001.docx-0-Resistance
Caption: Genomic alterations were classified as activators of the PI3K pathway (**1**)  Click here for additional data file
Genes (5): BRAF, HRAS, KRAS, MET, NRAS

Column: CNCR-125-1185-s001.docx-1-Gene
Caption: Genomic alterations were classified as activators of the PI3K pathway (**1**)  Click here for additional data file
Genes (18): AKT1, AKT2, AKT3, FBXW7, INPP4B, MTOR, PIK3C2B, PIK3CA, PIK3CB, PIK3CG, PIK3R1, PIK3R2, PTEN, RICTOR, RPTOR, STK11, TSC1, TSC2
